Paper: PMC7905576
Source: Rummagene, which extracts columns of genes from supplementary tables. Genes are given as human symbols even where the study used another organism, and not in the table's order.

Column: 12915_2021_977_MOESM4_ESM.xls-Table_S4-Unnamed_6
Caption: > 0.8, referred to as ldSNPs for target gene hunting (Fig. 5a). Among the 57**4**  Additional file 4: Table S7. Identified target genes for ldSNPs of kidney related traits GWAS overlapping with promoters
Genes (101): DXO KAT5 RPL14 RPL4 GATM HOXD8 ST6GAL1 PSMA5 AP5B1 TNFSF13 ZNF619 DNAJC16 ZNF184 NFATC1 VWA7 LY86 LRRC31 HSPA1B R3HDM2 PSMB8 VARS1 CST3 SNRPF PSORS1C1 AGPAT1 ETV5 WDR37 ITPR1 PLA2R1 PRRT1 RASIP1 MED1 KCNH7 TFAP2B RHOC TAP1 SLC34A1 UNCX ATXN2 BAG6 SMIM13 TPST1 IDI1 DPEP1 ZBTB12 DMRTA2 EIF4A1 KIZ ZNF391 AGER FBXL20 GPANK1 NEU1 NR1H3 PLD1 SLC7A6 PPT2 SYPL2 SNAPC4 PHTF2 CASP9 TP53INP2 GNAS TFDP2 SKIL TCF19 ITGAX NAV3 AGMAT HSPA1A ATXN7L2 TMEM60 DDX1 OVOL1 CRCP MADD PRPF18 SORT1 PRRC2A MTX1 JPH2 CARD9 IZUMO1 LIF CLIC1 XKR5 SSPN TNFSF10 SPATA33 EPAS1 DGKB INO80 GUCY1B1 STN1 ARMH4 HOXD4 CCDC80 SHCBP1L CYP26A1 CYB561D1 ACCS

Column: 12915_2021_977_MOESM3_ESM.xls-Table_S3-Unnamed_5
Caption: referred to as ldSNPs for target gene hunting (Fig. 5a). Among the 5745 SNPs, **3**  Additional file 3: Table S6. Identified target genes for lead SNPs of kidney related traits GWAS overlapping with promoters
Genes (24): CARD9 SPATA33 TCF19 XKR5 GPANK1 HOXD8 PSORS1C1 CASP9 DNAJC16 TNFSF13 SLC34A1 ATXN2 NFATC1 TNFSF10 PLA2R1 GNAS IZUMO1 RHOC DXO SSPN ACCS PSMB8 AGPAT1 JPH2
